Paper: PMC10733838
Source: Rummagene, which extracts columns of genes from supplementary tables. Genes are given as human symbols even where the study used another organism, and not in the table's order.

Column: BLOOD_BLD-2022-015752-mmc2.xlsx-Significant-Gene_names
Genes (12): RPL34, TENT4B, MT-ND2, KIN, LYPLA1, VAMP2, HAUS5, HSF1, MGMT, CD99L2, PARP14, RAD18

Column: BLOOD_BLD-2022-015752-mmc4.pdf-17-Unnamed_0
Genes (9): NPM1, TET2, IDH1, KRAS, DNMT3A, NRAS, IDH2, WT1, CEBPA
